Source: Rummagene, which extracts columns of genes from supplementary tables. Genes are given as human symbols even where the study used another organism, and not in the table's order.

Genes (12): H3C8 CDKN2A NTRK2 SETD2 TBX3 BCOR BRAF ATRX NF1 PIK3CA FGFR1 TP53
Column: 401_2025_2873_MOESM5_ESM.xlsx-Supplementary_Table_3-Unnamed_2

Paper: PMC11982118
